Paper: PMC4060016
Gene lists read by software from the paper's tables and supplementary files (Rummagene). Names were converted to human gene symbols, whatever the organism studied; row order is not kept.

Column: peerj-02-435-s001.xlsx-current_distribution-Entomological_AreaCode
Caption: Distribution of the Asian paper wasp in New Zealand  Click here for additional data file
Genes (10): ADK, AQP1, C4B, HP, MB, NDP, NTS, TDO2, TKT, WHRN
